Paper: PMC11662307
Source: Rummagene, which extracts columns of genes from supplementary tables. Genes are given as human symbols even where the study used another organism, and not in the table's order.

Column: sj-xls-1-tct-10.1177_15330338241308607.xls-Supplementary_Table_1-Unnamed_1; sj-xls-1-tct-10.1177_15330338241308607.xls-Supplementary_Table_2-Unnamed_1
Genes (2217): ATXN7L1, GSAP, PRR12, AFMID, IFT43, TUBGCP4, HGS, RPS5, KIF24, MECOM, MTSS1, KDM3B, ENPP1, THSD4, EPHB1, PACSIN2, ARL15, PDZD4, GPATCH1, DIAPH3, XPO1, CBFA2T2, PPARG, NLK, MCM10, RPN2, DCAF17, TAF6, OPHN1, OBSL1, WWP2, PHF20, CPNE1, TMEM181, DHX40, RAB3IP, EXOC6B, MARK2, TEX2, CDC14A, ZNF585B, ROR2, IQCE, ANKRD27, TTC8, NCOA1, ZC3H13, LUC7L3, ZCCHC4, PAG1, MICAL3, GBF1, TMCC3, LIN9, RASAL1, PIK3C3, ORC5, ITCH, CSF1R, TNFRSF11A, ADAMTS19, NPHP1, ATM, YTHDC2, PTGR1, MAPKAP1, DDI2, UBXN7, SPAG9, CSF2RB, SRBD1, PDIA5, SPSB3, DHX33, SETD7, WDR33, TENM3, PNN, LSM14A, FKBP1B, DENND5B, RBM33, PKNOX2, ZNF208, CBL, PTPRM, THOC5, MBOAT2, TSPAN4, CORO1C, TPK1, HPS5, UBAP2L, ASIC2, HECTD1, YPEL1, BTBD10, SANBR, DGKH, SLC9D1, NDST1, FANCA, MOB1B, EZH1, TAF12, ATP2B4, TERF2, TCF4, PPP6R2, ITPK1, FAM228B, BBS1, CC2D1A, NFAT5, ERI3, IL6R, CPT1A, PRIMA1, GLB1, GRK4, KSR1, PRRG1, TXNL4A, MIS18BP1, UBXN2A, GUCY1A1, PLSCR1, WDFY2, SLC8A1, TRAPPC6B, PANK3, MIB1, RPAP2, SIPA1, SLC6A9, ANAPC2, DHX35, CCDC40, UGP2, AGTPBP1, TGIF2, MACF1, CHPF, WDSUB1, EIF2A, MT-ND5, THUMPD3, LIX1L, NDUFA10, PHRF1, PARP2, TARS2, CHD2, CFAP61, LACTB2, NCOA2, C3, GAK, ORC2, MAP3K10, TCTN2, KCMF1, EML4, SIL1, ATF1, FBLIM1, MYO1F, AKAP13, NUP35, RUFY2, XPR1, SPIDR, GOSR1, DOT1L, STX1A, DENND4C, SLC25A16, RNF216, PLPP4, EPS15, RIOK3, B4GALNT4, BRIP1, SAR1B, DNAAF11, ATAD5, RAB3D, PKN2, DEPDC5, AGO4, CSDE1, CWF19L2, NXN, SMTN, POLI, LPIN1, AHNAK2, EPSTI1, FANCC, ATXN10, PAPSS1, EIF2B3, SSH1, NTRK2, BIN3, UBQLN1, TXNL1, STAU2, SEC22C, AHNAK, PTAR1, FRY, VN1R1, TADA2A, LCLAT1, HK1, VAPB, WDPCP, TIAM1, KIF5B, LAMA2, SLC11A2, PRKD1, TRDMT1, SOAT1, TEX9, GAPVD1, KANK2, CNIH3, AS3MT, STAC, STK11, RNF111, LSM8, STK17A, AMY2B, ERGIC1, ABI2, DDX60L, RNF4, GAB2, ARL13B, CNOT9, MRPS6, ZC3H7A, SNED1, ADAMTS13, EPHA3, RNF10, NF2, MAMLD1, CHFR, ACACA, COQ8B, TRABD2B, ZDHHC1, FAM117A, MAPK1, PDE7B, PMEPA1, NUP43, TOM1L2, ADAMTS7, ST3GAL5, ZNF236, SMOC2, TAMM41, CFAP300, ZWILCH, DYNC2I1, SLC8B1, PPARA, MON2, NAALADL2, ARK2C, GDI2, DHX37, SLAIN2, TASP1, RBM23, PEX6, IDH2, VTI1A, WNK2, TTLL9, DENND1A, HMCN2, PGS1, CHRM3, TNS1, RICTOR, NPAT, CABLES1, GMPS, NUP205, LRP6, STYXL1, WDTC1, MAP3K4, TMEM168, SLC25A36, BRAT1, ANKS1B, UBE2K, ULK1, KLF13, CAMK2G, DCAF4, CD2AP, HNRNPUL1, ARHGAP17, ARHGAP26, SEC24A, KIF14, SP100, ANO2, MSR1, SEMA3C, PICALM, NFATC2, ZFP36L1, UBE2Q2, STX5, FAM20B, SRSF4, NPHP3, ZNF687, DLG4, SCRN1, SLC30A4, CYB561A3, CSNK1G1, OTULIN, NOX4, VIRMA, ANKIB1, USP46, ATP6V0A2, YIPF1, N4BP1, UBTD1, ARIH1, RAD51, FOXRED1, STRBP, ATP23, ADARB2, HPCAL1, SARS1, CTDSPL2, CELSR1, SCN7A, EXOSC1, PRAF2, TBC1D5, IQGAP1, PIP4P2, WDHD1, SCAF8, HECTD4, SMAD6, SCCPDH, LTBP4, JAK1, SLC46A2, GOLGA2, RAB18, SIN3A, SCN8A, FBXO42, HCLS1, MYBL2, KMT2C, PXK, ST6GAL2, WDFY3, FN1, LHPP, RCL1, XRN2, RAB27A, R3HDM2, SYN3, VASP, PDLIM2, TMEM268, FXR1, COG6, AKAP7, BMPR1B, AFAP1, FARP2, PITRM1, SHQ1, EIF3B, TM9SF3, SPECC1L, PAQR5, RAPGEF6, FBRS, CAMSAP1, SFXN5, CLASP2, LDLRAD3, RBBP7, FHIT, WAPL, VWA8, TRAF6, CLASRP, SEPTIN9, CHD9, KDM4B, RNPEP, TGFBR3, RBMS3, PIF1, DYM, PRR14L, FAM193B, NOTCH3, VWA3A, LMF1, TANC1, MBNL2, TMEM106B, AMBRA1, PEDS1-UBE2V1, NPEPPS, ZNF320, STAT3, RHOBTB3, SPATA6, MED13, KDM7A, ASPH, SPPL3, NCAPD2, AGAP3, FCSK, CLINT1, EHMT1, NMD3, SORBS1, LRRC49, CFAP54, NAGPA, NRP2, CYP39A1, ARHGAP18, SLC4A5, DHPS, ZYX, ACBD6, MYBBP1A, MARCHF7, CACNA1D, COG3, IQCK, DOCK11, CHRDL2, USP4, SGPL1, ATG7, PIAS1, COPZ2, CLPX, THAP4, MAN2B2, GLI3, SETD2, SAMD12, MTMR1, TRAPPC8, PRKRIP1, ACAP2, LARP4, CDC73, BBX, SLC25A30, MAP1B, NUDT9, SLC5A4, THSD7A, RASA2, RAB31, ANKRD17, LARGE1, VPS53, CALN1, DYNC1LI2, BPTF, ODAD2, TTC27, MSL2, SF3B2, HEATR3, LTN1, USP25, PTPN12, SLC37A3, TMEM50A, ST3GAL1, GATAD2B, PHACTR4, RBPMS2, KHDRBS1, PLBD2, STK38, KATNIP, NR1H4, TNPO2, PTPN14, REPS2, FGD4, PUM2, CD44, MYH10, REPS1, COBLL1, RAF1, FBXO32, CDKL5, FBXL4, TFDP2, KDELR2, SOX13, MIGA1, DNA2, WDR44, PLIN4, PIEZO1, HOOK3, SAMHD1, DOCK4, ITGAL, CELA2B, BNC2, VRK2, CA8, TPX2, ZMYND8, VPS35L, USP34, PPP3CC, OSBPL1A, ZNF823, CCHCR1, ATP9A, CTC1, LTBP1, CSPP1, NCAPG, SDHAF2, NAV1, PPP2CA, DGKD, SOS2, ZNF423, ARID2, WDR20, PIP4K2A, NIPA2, CCDC90B, LNPEP, CACUL1, SYNE2, EFL1, LIG1, MED1, ABCF1, ATF6, CEP128, CLIP1, IFT46, SUMF1, DIP2C, TENT4A, PFKP, SEC24D, CRY2, MLLT3, FBXO9, KIF2A, LMNB1, PSMD5, POLR2A, CPLANE1, MATR3, GNPTAB, NCOR1, CLK1, HERC1, OTUD7B, BANP, HMGCL, MTG1, CPNE3, LYRM1, LPAR1, ALMS1, NPRL3, PAIP2, TSTD2, STAG2, CHEK2, NXF1, NADK, IGFBP4, WDR37, KIAA0319L, CREBBP, ZC2HC1C, DHTKD1, CGAS, RASGRP1, SPOCK1, PTPRG, YEATS2, TMEM50B, USP36, MTHFSD, PHLDB2, PKP4, RNF169, RELB, SEC24B, KHDC4, KNTC1, CASP8AP2, PPP6R3, SWT1, BAZ1A, SCAPER, MBOAT1, ANKRD13D, KDM1A, HLA-DRB5, EPS8, PLEKHO2, PSMD1, ATP9B, OSBPL8, PDLIM5, CDK3, TMEM116, CENPO, ZNF133, RPS6KC1, PRPF39, SIRAL2, WDFY1, FAF1, DDHD1, PSEN1, USP32, SPATS2, SLCO3A1, ETFA, SPI1, GARNL3, CAP2, SCUBE2, NEK7, TARS3, RANBP3, TGS1, SESN2, PPP1R12A, MARCHF6, USP48, NFATC3, NPR3, FNBP4, UCHL3, PRPF3, INSR, PHTF1, CANX, RNF144A, CDK13, STAM2, FBXL20, DRC8, KPNB1, ITGA11, USP8, TMEM192, MPP3, ATP6V0A1, STAMBPL1, SSR1, SFXN4, SLIT2, DNAH11, RBM19, CSE1L, UGGT2, ELF1, UNC79, BIRC6, GNB1, MAP2K4, MTMR10, TENM1, AKNA, PALLD, ISM1, BRCA1, ARNT, PXDN, ABTB1, CMTM7, GLI1, TRIP12, GSK3B, NCOA6, STAT6, CACHD1, KHSRP, PTPRA, RIC8A, TRPC1, NFIB, MARK4, KIF2C, LMTK2, NRP1, SND1, HTT, ZFAND4, CIART, SNW1, NSD1, PCNT, SERP1, DCLK2, PMS2, CCSER2, UBR2, SORBS3, SEMA3A, EVC2, SDHB, GADD45GIP1, WSB2, KMT2E, GPR107, CCDC57, LCOR, STAM, GPD1L, SIMC1, PAPLN, ALDH2, MYO9B, PPP2R3C, CNPY3, COQ2, POLA2, RPRD1B, SH3GLB1, PEAK1, SCAP, KLHDC4, PHF20L1, METTL24, SYTL2, ACVR1, PLEKHM2, CPT1C, FHL2, TUBD1, NDUFA13, SPIRE1, SETBP1, LHFPL2, FOXJ3, TCF25, GAS7, ROCK1, PHF8, C5, AGO1, NOS2, ARHGEF9, TMEM25, CHSY1, FGGY, STX12, ZDHHC20, SAMD3, TTF1, TMEM9, RAB11FIP1, MTERF3, GPI, ASH1L, CPPED1, CEP85, NOP9, EEA1, VWF, RNF180, ADAM32, SEMA4B, FIG4, METTL16, PSMD9, SRPX2, RERE, MOB1A, ATF2, EXOSC10, PRRC2B, SLTM, SCARF1, LARP1B, LMBR1, CLASP1, MID2, MYLK, DOCK9, ASH2L, SLX4IP, SH3PXD2A, CCNB1, FBXO38, ABCA1, ACTR6, PLXND1, UBE2R2, DNAJC1, CCNY, USP42, SLF2, TBC1D31, XPNPEP1, C2CD3, HERPUD2, TOX2, UBN2, AFDN, UNKL, CLNS1A, USO1, NUP98, ZNF331, CDKAL1, CACNA1C, LAMA5, MINDY3, SLC35D2, RNF13, AVL9, PIK3R3, CDK5RAP1, CLPTM1, KIF20B, AGRN, IFTAP, PPFIA1, EEPD1, R3HDM1, RBM22, ROBO1, GRHL2, ATG5, PBRM1, OGA, SCML4, TNS2, FHIP1A, TBC1D12, BRAF, DOCK1, PPP2R2A, PLEKHA5, SYNE1, TMEM131, WDR7, DENND2B, LYN, STK3, POLD1, OSBPL9, RAPGEF4, VPS13B, EPAS1, ANLN, PITPNM2, NNT, PAN3, SPTAN1, EBF1, MED15, WTIP, ACTR8, FHIP2A, ZNF592, ULK4, EXTL1, PACS1, G6PC3, MAN1A2, MSRB3, FGFR2, ZNF614, METTL17, TTLL11, BCL2, ZNF407, TRIM24, TNNI3K, ANXA7, HDGFL2, M6PR, XRN1, NPLOC4, SERGEF, FAM76A, ARHGAP32, FAM149B1, ZNF544, RNF168, F13A1, KIF26B, SPG7, FCHO2, CCAR1, AHI1, FOXO3, TMEM43, AAK1, USP31, PSD3, HM13, ARMH4, ACAT1, PAFAH2, CNOT2, EPDR1, ST8SIA1, TFRC, DPY19L4, ATP6V1C1, CASD1, IPO9, TULP4, NUP107, KDM6A, ABI1, CAPRIN1, LRIG1, CES2, TUT4, STK39, PMPCB, TAOK1, RNF17, NRDE2, DHX30, COL12A1, GRM8, MXI1, SCMH1, RPS6KA5, NT5C3A, ACTG2, TRAF3, METTL6, KDM4C, ZSCAN25, PI4K2B, SS18, ZNF827, PRKCSH, SUZ12, COP1, ABCC1, PLEKHS1, FRMPD3, STON1-GTF2A1L, WIPF2, PLTP, EIF4G2, CSRP1, MCM9, ADAMTS17, AP3D1, VEZT, NEO1, GIGYF1, SFMBT1, TRPC4, NCOR2, APPL2, ZNF124, TOGARAM1, ARMC8, CCNI, SLC39A8, ARMCX4, PITPNB, GNA13, GPX4, SYNJ1, SPC24, SLC30A6, PILRB, ARID4A, SYNRG, RAD51B, UBE2D2, MCM3AP, SLC25A1, PPA2, TTLL5, CEP95, TMEM86A, MGA, MBNL1, IMMT, SCAMP1, DGKG, GUCY1A2, MIDEAS, AFTPH, MTCL2, TMEM91, CAMTA1, RABGAP1, SFRP1, YTHDF1, VIPR2, AFG3L2, LRRC56, TSPAN15, SNRNP48, MAP3K5, ERCC2, FOXP1, NCOA3, LDB2, SLC25A13, SYNGR1, RARS2, ANKHD1, CDC42EP1, ITGAV, UBR1, CNEP1R1, SPEN, GLMN, SKA3, EP300, SNX11, BIRC2, BRD10, USP14, ARMC9, TMEM87B, DNAAF9, NAPEPLD, NOL10, CFAP44, CCT4, ENOPH1, BNIP2, COL1A1, PTBP1, INTS14, DHX34, MMD, DCTN6, COX8A, RPS6KB1, ATAD1, DAZL, ICE2, FAM234A, UCK2, TM7SF3, STK33, TLK1, PRPF40B, NAGLU, THADA, PAK2, GALK2, COL3A1, PRELID2, MDN1, DLG1, MAP4K3, JAK2, SLIT3, MICU1, L3MBTL4, SPAG16, NEMF, MIER2, NAV2, AP3S2, SRPK1, ANAPC10, DNAAF10, ANO6, RCAN3, BFAR, TSPAN14, COL4A5, NFIC, RXFP1, NOD1, GABPB1, RMDN3, CKAP5, PTPN13, PTPN9, ITGA8, MARCHF3, SEMA3D, TEP1, TFDP1, LRBA, TBC1D2B, TTC28, TSN, LLGL1, MANBA, DHX8, IDS, APLF, FEM1C, CGNL1, RC3H2, ARMCX5-GPRASP2, AOPEP, TRRAP, SAP130, GMIP, ESYT2, PHLPP1, UBR5, ANAPC4, CRPPA, ADAM19, INO80, NEIL3, TCAIM, MYCBP2, SYPL1, FMN1, VRK3, SUSD6, PARVA, PUM1, PEX1, ZNF148, DAGLB, TMED8, CEP43, CAMK1, PCCB, BIN1, LRIG3, TMEM245, TBC1D32, CDR2, IGF2R, PARN, SLC39A9, FAT1, HIP1, NELFB, ITGA9, NFX1, NOC4L, UBE3C, MRTFB, LZTFL1, CDC42BPB, SAFB2, SLC9A8, FNTA, MAP3K9, DNAJC6, NOP14, PPP2R2D, ZNF652, REV3L, MAP4K4, TEAD3, NT5C3B, RUNX1T1, RECQL4, THRB, DYNC2LI1, MIA2, POLR1A, CREB3L2, ALG13, DNM1L, RDX, KPNA1, PDGFB, DHCR7, ITPR1, FNDC3B, HACE1, SLF1, MYO1B, CHPT1, CEP350, WDR59, DACH1, IKBKB, FANCL, MTA2, ZNF398, PAK1, CDK8, MAP4, IFNGR2, HDAC11, GTF2B, NEK6, COG1, EPC2, AGFG1, SEC14L1, APAF1, AXL, RIPOR3, RASA3, ADRA1A, TMEM120B, LRGUK, KALRN, GXYLT2, RNASEH2B, ADAMTSL1, KCNN2, GPATCH2L, CUL3, RYR2, FBXL2, TPCN2, ADK, CCDC91, MARK3, YAF2, TCF12, COG7, MLXIP, NBEAL1, HNRNPLL, ELP6, GRM7, HACD1, NKD1, GRK5, FADS2, RBM5, TUB, DENND2A, TNFRSF19, ANKRD12, TMEM184B, MLYCD, TYW1, CDK17, SLC25A43, DCAF7, ZNF268, DPP8, ARHGEF3, UTRN, PPP1R7, ESR1, ERMP1, TLCD4, NCEH1, MVP, IL17RD, ATXN2, EML2, CACNA2D1, SIRT3, SNX4, N4BP3, DOP1B, ABCG2, SLC30A5, ST7L, AHRR, GLS, SEMA5A, KMT5B, TBC1D16, CFAP97, LCMT1, LDLRAD4, AGGF1, PRDM2, SMC3, TBC1D14, SOX5, PTGER3, SNX13, HSD17B4, JMJD1C, CBLB, OGG1, ELN, CD53, FBLN1, LSG1, FIP1L1, ATOSA, MAPK9, RANBP17, MTA3, ASAP1, SLC26A11, FBXO31, UTP4, TRIM35, PRDM4, SENP7, ALG8, USP6NL, CCSER1, ASCC1, PITPNM3, MAGI3, SMC1A, ZNF607, TJP1, ZNF608, ADGRL3, MARCHF1, CRACR2A, ZDHHC24, PPP1R13B, SMARCA2, DCPS, TBCK, XPO6, EMILIN2, C8orf76, ELP3, SLMAP, MPP7, HADH, CFDP1, SPOPL, DNMT3B, GALNT17, SLC39A11, CDKL1, ATF6B, VAV3, CTCF, ADNP, ARPC2, ZNF512, FAM13B, MTHFD2L, PCYT1A, CNOT11, PHKB, INO80C, PIAS3, CARM1, REXO4, CD3G, NPHP4, MED29, DCLRE1C, MCF2L2, NTM, PTPRR, SH2D3C, YME1L1, HNRNPM, ATP8B1, LRP1, PDS5B, ATP8B4, ROCK2, ANO1, NAA16, SETDB2, SH3D19, CAPNS1, ABCC5, MED12L, DMXL2, PKNOX1, PSME4, ABI3BP, DNAI4, PRKG1, ST3GAL3, ABAT, C2CD5, PLXNA2, SENP2, ZNF567, PTBP3, SUN1, SEC63, GFOD2, CLIP3, MSH3, PCCA, GALNT18, STS, CNRIP1, LARS2, ADARB1, HECW1, TACC1, PPP1R9B, TMEM59, TMEM209, MYBL1, AKAP10, STK40, DTNA, FCHSD2, ENO1, ZBTB16, ARFGEF2, TP53BP2, ARHGEF2, ALDH1A2, DHX29, TOP6BL, BARD1, POFUT3, ABCA3, PARD3B, KCNB1, STXBP1, PBX3, VMP1, PCDHGA2, SBNO1, B3GALNT2, ZFAND3, JHY, PAX6, GTF2I, IGFN1, HIPK3, SIPA1L1, MRPL47, SLC66A2, TYK2, PCM1, TSNARE1, EIF4E3, DZANK1, PHLDB1, DENND1B, GFM2, ZNF704, ACAD9, HABP4, MYO9A, FMNL3, MFGE8, MRNIP, PROX1, FAM114A2, EGFL7, ADGRD1, ERMARD, TBC1D23, SUPT3H, MCF2L, PIP5K1B, VAC14, BRPF3, CEP112, SIPA1L3, LINS1, ZNF701, PKN1, DGKB, SGIP1, SMARCA5, ATAD2, ECPAS, NDFIP1, PDK1, TFB2M, PRIMPOL, XPNPEP3, MMS19, HSPA4, LCORL, RRP36, CCT2, NEK9, TMEM164, MDM2, TRUB1, CNOT8, MIMS2, AKT3, RAI14, EIF3M, ADAM10, IL15RA, DAB2IP, KTN1, DCAF6, SEC22A, MTO1, UBP1, FOXO1, IFT81, MAPK10, RAD23B, SNX1, DGCR2, PINLYP, ABL2, SLC30A10, SREK1, TRIM5, NRXN3, CPSF4, ENAH, TRIT1, AGO3, ZCCHC17, LDLR, ZDHHC14, GCNT1, MTDH, FGFR1, TPM2, SLC12A7, ZNF841, FBXO11, DNMT3A, DCAKD, HDAC4, POLR1E, BTBD9, SOBP, NPC1, SLC71A1, CYFIP1, RASSF8, TTC13, ARMC1, CCDC7, PRKCA, FBXO7, PHC3, SEC23A, GRID1, PARP8, FGD6, CIZ1, TET2, NEK4, OLFML2A, DGKI, RPRD1A, CRELD1, SYMPK, MGAT5, RANBP9, TCTN1, TRIQK, ATXN1, PBX1, PDGFRL, QSER1, APBB2, ZNF516, PXYLP1, RAB5IF, SYCP2L, SPPL2A, GNAQ, ARMH3, ARHGAP10, RBFOX2, ATRNL1, PTPRK, RAPGEF2, NCAPG2, CLEC16A, FER, DPP6, RNF214, TMEM63B, ADCY6, ALAS1, TAGLN, PLEKHH2, SFI1, ERBIN, NTRK3, GFRA1, EIF2AK4, NDUFS4, ZFPM2, TRPM7, LPP, WIPI1, EZH2, MCUB, RSU1, TCEANC, APBB1IP, RAPGEF5, EIF4G3, P2RX4, ABCA10, UMPS, ARMC2, LRCH3, SNX20, ARHGEF26, PRUNE2, SELENOI, TRIO, SCFD1, SEPTIN2, SF3B3, ADGRL2, PPM1B, CEP192, SMARCC1, TOP1, INVS, SLAIN1, DCN, LAMA4, KATNAL1, TSPAN2, PTH2R, ADAMTS6, MRTFA, FOXK1, EOGT, EML1, CDIN1, CEP72, SPNS1, ZNF45, IPO8, GFM1, ADCY5, ZC3H7B, EXOC6, ARAP1, MTMR3, PCNX1, EMB, TIPARP, KLHL2, NFIX, HDAC9, MOCOS, ANKRA2, UBXN4, PARM1, KLHL24, USP37, DAP3, TTC7A, IP6K2, HLA-A, ZMYM1, ZNF660, MTUS1, PRKAG2, GLIS3, REXO1, ZNF280D, TOR1AIP1, DPYSL2, CBR3, ZNF207, SP4, ANKFY1, PDLIM7, CAB39L, EI24, MOB3B, EMC3, SERINC5, BATF2, PFKFB4, JADE3, SFXN1, MAP4K5, NHSL1, SLCO2A1, ACTR10, DIPK2A, LAMA3, PEX3, DHDDS, DENND3, EMSY, KCNMA1, DCTN4, TRIM37, ARHGEF28, GARRE1, RASGRF2, EYA4, ME3, TRAPPC9, MICAL2, AATF, SMYD4, SYNDIG1, GFPT2, HEATR5A, BAG3, RBM39, GIN1, MAML3, BRF1, CTPS1, TMEM135, LIFR, PCNX2, HIBADH, CTSD, ZCCHC2, CHM, VPS8, ZNF44, STX6, TNRC6C, GCN1, FBXL7, KCTD3, SPG21, PHIP, GPLD1, GFPT1, OSTC, CNTROB, SNTB2, BMP1, MITD1, TIMMDC1, NINL, PLCE1, RFC1, TAF8, MAEA, SOX6, LRWD1, PIKFYVE, MYL9, ANO4, RAB11FIP4, SPATS2L, SHISAL2A, SSH2, DPYD, DENND6A, FTO, GON4L, TMEM138, RHBDD1, ABLIM2, FNDC3A, ZMYM4, SNTG2, TRIM33, SLC35D4, PSAP, PPP1CB, FBXW2, ERBB2, RNF170, ICE1, TDRD3, C2orf42, PDE3B, CDC123, TAB2, DYRK1A, ELK4, IL4R, GYS1, MAN2A1, MBTD1, DCAF1, WAC, ITSN1, STXBP5L, ZEB1, CCNB1IP1, FNBP1, ZCCHC14, TNS3, TRPM3, GIGYF2, SEC16A, FAM120A, EXOC2, FUT8, SLC7A6, PAK3, CNKSR3, XRCC5, WWTR1, RAB2A, ANK2, MFN2, MAD1L1, PIGN, VTA1, USP13, CNOT10, ABHD2, TMEM165, FAM53B, RACGAP1, UBR3, DNMBP, DNAH14, TUT7, GAB1, NSUN2, WDR13, ANKRD13C, RSL1D1, LPCAT4, PDS5A, RIC1, DBP, MED14, SATB2, PDE8A, MRPS35, LTBP2, TBC1D1, ARL6IP1, NIPBL, TOP2A, TUT1, NPTN, ALDH18A1, ATF7, ZNF880, LRRK2, PROSER2, ANKAR, SQOR, MFSD8, PAPOLA, CYFIP2, SUSD3, NUP58, SERPING1, ERICH1, CNKSR1, TRIM2, BCLAF3, RAPH1, KDM8, RGS22, HIF3A, GLP2R, SQSTM1, ATP13A1, PLEKHA6, LAPTM4B, MAPKAPK3, HMBOX1, DNTTIP2, CHRNA5, RNF38, SLC4A7, DYNC2H1, PARD3, XYLT1, IFT38, CARMIL1, TPM1, DNAAF5, NSD2, NUP54, ANTXR1, MFSD11, SLC43A1, TTBK2, NFAM1, ASCC2, SLC7A8, FOCAD, UBE4B, FAT3, GRIK5, RHEB, INTS8, FAIM, DES, VRK1, GCFC2, DNM2, MGST2, MYO1C, RGCC, HINFP, AUTS2, ATP2C1, SLC35F2, NECTIN3, TLN1, KDSR, HAT1, TOP3A, CDC27, POLR3A, CATSPERT, SLC20A2, MBP, MEIS3, TMOD3, SUPT6H, CUX1, LMO1, SMG6, SGF29, ZNF644, KLF8, HSDL2, TNIK, DNAJC14, EDEM2, MED27, FRMD4A, KLHL7, SEC23B, ETNK1, PRKD3, DOCK6, TFCP2, ZRSR2, TAX1BP1, PRKDC, UBLCP1, SPATA24, ARFGAP3, ATG16L1, THBS1, MYOM1, AMPH, TTC23, FBXO22, PCSK5, BMPER, SRCAP, ITPR2, UBAP2, TMTC1, NDUFS1, MELK, ABHD3, RNF220, ENPP3, ARHGEF12, PLPP1, DCLK1, C21orf58, TBC1D22A, TRIM9, NDST4, MYH11, DRAM1, ADGRB3, STYX, CEP89, MAST4, PMM1, IFI30, ECE1, PHF3, MPPED2, CPEB4, RSRC1, VCL, MPND, PDE4D, ZNF418, CCDC142, TBCD, TNRC6B, TRAPPC12, TMTC2, ZCCHC7, THNSL2, RIMS2, SEC31A, MAPK3, CHD7, KIF3B, ATP6V1H, KANSL1, ZNF532, TMOD2, GRAMD1B, RELL1, TMEFF1, SLC10A7, ARL8B, GNAS, MBD2, MSRA, ITPKC, MTPAP, WDR41, ME1, RFWD3, COG5, ACACB, GADD45G, WNK1, OTUD5, MORC3, KIF16B, AASS, ZNF483, DOCK3, VPS35, DNM3, TUBGCP5, CFAP70, SIRAL1, JCAD, HSPG2, RPUSD3, INTS6L, PER3, TRUB2, TMCC1, SEC61A1, WASF1, EIF3H, SMAD3, SFT2D2, ZBTB8A, GPATCH8, PTPN4, MCC, SAFB, GOLPH3, FARP1, PDIA3, RBBP8, SDK1, MINDY4, TTC7B, TBC1D9B, SYNJ2, ST3GAL6, ANKS6, KANSL2, CCDC171, GPR161, SMAD2, PRMT3, C8orf34, ADAMTSL5, OPA1, CDKL3, KDM1B, BMAL2, PALM2AKAP2, PIR, CD46, PTGIS, BTAF1, CCDC47, PDIA6, KCNIP4, SLC35F5, HERC4, PRPSAP2, ADAM22, XPO5, ZDHHC11B, PRKCB, UBR7, EPS15L1, STAG1, USP3, ERI2, GRB10, HERC5, PHACTR2, INTS3, NUDCD3, GNAO1, INTU, DEUP1, DST, MNAT1, NIT2, PTK2, DTL, PPP4R1, FAM216A, QSOX2, WDR27, CDC42BPA, AP3B1, ZNF346, PIAS2, PITPNA, MKLN1, SNX27, EPB41L2, OXR1, CEP170, FLNB, CRADD, DMD, ITGA7, FSIP1, SOCS7, AFF4, EIF4A1, IARS1, MEIS1, POLE2, PTPN22, GSE1, EPB41L4A, AGAP1, RBPMS, MTR, BGN, STARD13, RUVBL1, DCAF10, EMCN, SPG11, ZBTB10, MAGI1, DENND4A, TGFB1, PGM1, PGR, ARPC1B, ASB3, PSME3, EPHA7, BOC, DOCK5, BBS9, MAGT1, NUP155, BCL2L13, ELF2, CSMD2, ADAMTSL3, GPBP1L1, ZRANB1, UBA2, ADAMTS12, CARF, ZDHHC21, CEP70, MCU, CCDC146, GPHN, UIMC1, USPL1, TMEM63A, SGCA, EPRS1, USP22, ULK2, TRMT2B, FNIP1, PHYKPL, NBAS, PLXDC2, ANKMY2, ACYP2, DDX27, SPSB1, DDX42, BCL11B, XRRA1, DDB1, MTRF1, RAVER2, LRP5, HUWE1, WSCD1, SMAD5, HEATR5B, MTOR, SFMBT2, EVI5, KLHL28

Column: sj-xls-1-tct-10.1177_15330338241308607.xls-Supplementary_Table_3-Supplementary_Table_3_The_DEGs
Genes (440): GSS, CDIN1, DLX5, ENOX1, AAGAB, CEP43, PLEKHA7, SATB2, XPNPEP1, TIPE1, PRKX, ACOT13, VAMP4, CEP76, LGALS3, ALG3, TIMM8B, AMPD2, ARHGEF39, MCAM, LMBR1, MEGF10, MSL3B, NDUFB5, ELAC1, PRR14, CNOT6, LRP8, FBLN5, ITM2A, ARHGAP22, PCDH11X, WDR59, ANKS6, RPL10, MAPK13, GATD1, ADAMTSL5, TMEM139, TXNDC16, PSMA1, LY75, TBX18, DOC2A, CCDC150, KDM5B, STARD3, PDE10A, TRUB2, DNAJC1, NOMO1, PGK1, ADD3, TRMT1L, GOLGA8B, ARHGEF19, HYPK, MAP1B, ACAT2, CDADC1, MTA3, STING1, TRMO, NRM, GPBP1L1, PLEKHJ1, TFB1M, EPSTI1, CYB5R1, UPF3A, WDPCP, R3HDM1, TGDS, WDR1, DNAL4, COMMD9, TMED7, ZMYM1, PCOLCE, MTHFD2, ANK3, PAXIP1, IL1B, CENPX, SEH1L, MAOA, MGST2, HELZ, GNA14, ALG1, LYPLA1, POLA1, PPCS, ATP5PO, SCFD1, HIF1A, DECR1, NCAPD2, GPLD1, TYK2, DNTTIP2, PSMB2, TCF25, CFDP1, APOL3, PXDN, SLA, NUDT14, SLTM, FAM204A, DTX1, DKK3, SMYD3, MMACHC, NOL8, GTPBP4, MRPS6, LSAMP, MORF4L2, PPP1R35, SKIC3, OLA1, PLIN2, NUP188, ATP5MJ, CMSS1, RBFOX3, CTDSPL2, COPB1, FANCI, CANT1, SPIN1, DYSF, IL10, RAD52, SZRD1, MSI2, CCDC125, SYTL4, SUV39H1, CLSPN, YES1, TXNDC17, ELN, TUG1, TRMU, MADD, AP4B1, SRSF10, MAT1A, UBXN2B, SNTB1, MITD1, KLHL18, SPG7, CDC20, ZNF83, VAV3, DUS3L, PTPRG, SNX25, AVL9, TRA2B, CCDC66, MAGED1, MELK, CASP8, C5orf15, TEX264, ADA, MIEN1, HOXC10, GFM2, TCF12, ORMDL3, MYL6, SDCCAG8, PDIA5, RNF220, WWTR1, ZNG1E, PTPN6, THOP1, SHTN1, SIPA1L1, FAF2, ARPC2, EBNA1BP2, PAWR, PEG10, PIGU, CCDC90B, POLR2C, VTI1A, MMD, NOP58, TTF2, TSC2, SLC38A2, FLOT1, PANK1, RRM2, SLC25A36, RAD51C, RAB18, ZNF17, PDHA1, APEX1, NAT14, HSPA8, FBXO22, KDM3A, RETSAT, COPE, HCFC1, POFUT4, RRAGD, IFI44L, GZF1, CHAF1B, GUK1, VMP1, RABGAP1L, DMXL1, STAT1, CD36, ALG9, CHCHD5, LINC02798, PIAS4, ARSJ, ZEB2, GTPBP10, SHROOM3, MYSM1, TFDP1, NDUFV3, CIP2A, CNN1, NOP56, LMAN1, AHCTF1, PLOD1, DCTN3, TMPO, S100A8, CSGALNACT1, RXYLT1, SEPTIN8, INTS15, SOX6, STARD8, NAA35, NAMPT, FBLN7, PYM1, CIZ1, SP110, CNIH4, TRMT6, ELP2, LPCAT3, ARL6, MAP1S, SPG21, HOXA3, HLA-DOA, MACROD2, FREM1, NCAPG2, ORC2, TSGA10, COG6, HIF1AN, SANBR, ZMAT1, FIGN, NSMCE4A, SRD5A3, SAP30L, MRE11, WDR25, DOCK2, PI16, GEN1, INTS11, PRXL2C, BEND7, CXCL3, SGCE, MANF, H2BC18, POC1B, TRIM52, CDK2, LMNB1, METTL13, IVNS1ABP, AMACR, FRYL, MARCHF8, AMMECR1, RPS4X, NIPA2, TYMS, FIBP, XPO1, PDE5A, PMS2, TTC33, PPP3CA, METAP1, ZNF558, RASSF6, CWC27, SIKE1, GMPS, NUDCD1, CDKN2A, SORBS1, NOP53, SNRPA, PDSS1, UBAC2, MBD5, HP1BP3, MED14, OTUD3, TOMM40L, LIMS2, NPL, PHPT1, MSTO1, SLC45A3, SERBP1, ARPC1B, EMC2, ZNF585A, SLC11A2, NLRC5, CHMP3, SLC1A3, SPAG9, ZBED11, DRAM2, CYB561D2, FIP1L1, KDELR3, ZSCAN20, CIT, GNL2, EPB41L3, CD82, SNRNP40, CREM, ADGRE2, PKNOX2, ZNF37A, HLA-DMA, ACTL6A, ARPC5, LRRC32, MAP3K7, ADGRL2, TFAP2A, SLC6A8, MCTP2, FRMD4B, NARF, AUTS2, MACROH2A1, SNRPE, HOXD10, RNF6, ABCB1, SPRY4, NFKBID, COQ6, PATL2, CAPN2, SORD, GCLM, FLNA, ORAI2, DLST, MAP4K2, IL10RA, DTL, MAPK8, SNORC, TRPM2, GYS1, CDKN3, TRNAU1AP, TET3, TRAP1, PHTF1, AOPEP, MVB12A, VIM, PBX1, ANKRD37, INVS, CARD16, SLC1A2, ST3GAL5, MDM2, ANO5, MAGED2, SYTL2, SLC16A1, ITSN1, NDUFS3, PCMT1, PUM1, TARS1, ISG20L2, SLC4A2, LMO4, CCDC146, CIAO1, PSD3, PRPF38B, ZNF676, CPNE1, CACNB2, IQGAP3, HNRNPH3, NAV3, NDRG1, IFI44, ST7, DCPS, MTFR1, SUGP1, LAPTM5, VPS53, PPFIBP2, CCDC122, EXOSC9
